Gene lists read by software from the paper's tables and supplementary files (Rummagene). Names were converted to human gene symbols, whatever the organism studied; row order is not kept.

Genes (2020): A4GALT, AADACL4, AADAT, ABCB8, ABCD4, ABCG2, ABHD14B, ABL1, ABRAXAS1, ABTB2, ACBD4, ACD, ACIN1, ACP6, ACSS3, ACTR5, ACVR1, ADAM33, ADAMTS10, ADAMTS19, ADAMTSL5, ADCY3, ADGRA2, ADPRM, ADRA1D, ADRA2A, ADRA2C, AFG2A, AFG2B, AHCY, AHDC1, AIP, AKAP19, AKAP8, AKNA, AKR7A2, ALDH16A1, ALDH1A2, ALG12, ALKBH1, ALX1, AMIGO3, AMMECR1L, AMT, AMY1B, ANAPC4, ANAPC5, ANGPT4, ANKDD1B, ANKFN1, ANKK1, ANKMY2, ANKRA2, ANKRD10, ANKRD16, ANKRD26, ANKRD50, ANKRD66, ANKUB1, ANO4, ANP32B, AP4M1, APBA3, APCDD1L, APOBEC3F, APPL1, ARAP3, ARF1, ARFGAP3, ARFIP1, ARHGAP1, ARHGAP12, ARHGAP42, ARHGEF40, ARID1B, ARID4B, ARIH1, ARL1, ARL10, ARL16, ARL17B, ARMC10, ARNT, ARPIN, ARSK, ART5, ARTN, ASB7, ASTE1, ASXL1, ATAD2B, ATAD3B, ATF6B, ATG14, ATN1, ATP13A1, ATP8B2, ATP8B4, ATP9B, ATRAID, ATXN2, ATXN7L1, AXIN2, AXL, B3GNT9, BANP, BBS1, BBS4, BBS9, BCAR1, BCL2, BCL7C, BCL9, BCL9L, BCLAF1, BDH2, BDKRB1, BDKRB2, BET1L, BHLHE41, BICD1, BICRA, BICRAL, BLOC1S5, BLOC1S6, BMP1, BMPER, BNC2, BPIFB1, BRAT1, BRD10, BRD2, BRD3, BRD4, BTBD19, BTBD7, BTD, BTF3, BTNL2, BUD13, C10orf143, C10orf95, C11orf16, C11orf71, C12orf57, C14orf93, C17orf58, C17orf67, C19orf44, C1QTNF6, C1QTNF7, C1R, C1S, C20orf96, C2orf68, C4orf36, C6orf89, C8orf82, CABP4, CACHD1, CACNA1D, CACNA1G, CACNB3, CALHM2, CAMLG, CANX, CAPN12, CAPN7, CAPRIN1, CAPS, CAPSL, CARM1, CASC3, CASP2, CATIP, CBX1, CC2D2A, CCDC102A, CCDC142, CCDC146, CCDC159, CCDC17, CCDC170, CCDC174, CCDC178, CCDC24, CCDC40, CCDC57, CCDC66, CCDC71, CCDC74A, CCDC74B, CCDC8, CCDC80, CCDC81, CCDC9, CCDC97, CCN5, CCNB1IP1, CCNI, CCNL2, CD276, CD81, CD83, CD8B, CDAN1, CDC16, CDH24, CDH26, CDHR4, CDK12, CDK13, CDK20, CDK3, CDK4, CDK9, CDKAL1, CDKL1, CDON, CDPF1, CDRT4, CDYL, CEBPB, CEP120, CEP135, CEP164, CEP44, CEP57, CEP68, CEP70, CEP89, CEP95, CERKL, CFAP100, CFAP144, CFAP157, CFAP251, CFAP300, CFAP43, CFAP44, CFAP52, CFAP58, CFAP65, CFAP73, CFAP91, CFDP1, CGNL1, CHD3, CHD6, CHMP6, CHPF, CHRD, CHST12, CHST14, CHST6, CHSY1, CHTOP, CIB2, CIBAR2, CILP, CIMAP1B, CIMAP3, CIMIP1, CIMIP5, CIRBP, CIZ1, CLCC1, CLCF1, CLEC11A, CLK1, CLK2, CLK3, CLMN, CLTA, CLXN, CMIP, CMTM3, CNOT3, CNPY4, CNTLN, CNTROB, COG3, COG5, COG7, COL16A1, COL18A1, COL1A1, COL1A2, COL21A1, COL24A1, COL27A1, COL3A1, COL5A1, COL5A3, COL6A1, COL6A2, COL6A3, COL7A1, COLEC12, COMMD6, COP1, COPG1, COPS7B, COQ7, COQ8B, CPAMD8, CPNE1, CPQ, CPSF6, CPSF7, CPXM1, CPZ, CREB1, CREB3L1, CREB3L2, CREBBP, CREBRF, CREBZF, CRISPLD2, CROCC, CROCC2, CRTAP, CRTC2, CRTC3, CSNK1E, CST2, CTBP2, CTCF, CTDSP1, CTDSPL2, CTF1, CTNNB1, CTNS, CTSH, CTSK, CTSO, CTTN, CUEDC1, CUL7, CWC22, CWF19L2, CXCL12, CYBRD1, CYP1B1, CYP24A1, CYP27C1, CYP2A13, CYTH2, CZIB, D2HGDH, DAD1, DALRD3, DAXX, DCAF16, DCAF17, DCBLD1, DCDC2B, DCHS1, DCHS2, DCN, DCP1B, DCP2, DCPS, DDAH2, DDRGK1, DDX10, DDX17, DDX27, DDX39B, DDX42, DDX50, DDX59, DEFB124, DELE1, DENND2A, DENND2B, DENND4C, DENND6A, DET1, DHFR2, DHX9, DIMT1, DIO2, DIO3, DIP2A, DIS3L2, DLEC1, DLX5, DMTF1, DNAAF5, DNAH10, DNAH12, DNAH3, DNAH7, DNAH9, DNAI2, DNAI4, DNAJB13, DNAJB9, DNAJC1, DNAJC17, DNAJC21, DNAJC3, DNMBP, DNPEP, DONSON, DPF2, DPH7, DRC3, DRG2, DTHD1, DTWD1, DUSP11, DVL2, DVL3, DYM, DYNC2H1, DYNC2LI1, DYNLT4, DYRK1A, DZIP1L, E2F5, EBF4, EBLN2, EBPL, ECE1, ECT2L, EDNRA, EDRF1, EEF1A1, EEF1AKMT1, EEF1AKMT3, EEF1B2, EEF1D, EEF1G, EEFSEC, EFEMP2, EFHC1, EFS, EGLN2, EIF2AK3, EIF2D, EIF2S3B, EIF3D, EIF3E, EIF3F, EIF3G, EIF3H, EIF3L, EIF3M, EIF4B, ELAVL1, ELFN1, ELK3, ELP2, EMILIN1, EMILIN2, EMILIN3, EML3, EMP3, EMSY, EMX2, ENDOV, ENGASE, ENPP3, EP400, EPC1, EPC2, EPHB4, EPS8, ERCC6L2, ERGIC3, ERLEC1, ERN1, ERN2, ESD, ESPN, ESR1, EVA1A, EVA1B, EVC, EVC2, EVX1, EVX2, EXOSC3, EXOSC8, EXT2, EYA2, F10, FAAP20, FAM110B, FAM110D, FAM114A1, FAM120B, FAM133B, FAM151B, FAM162B, FAM185A, FAM193A, FAM193B, FAM20A, FAM216B, FAM227A, FAM227B, FAM8A1, FARP1, FAU, FBH1, FBL, FBLN1, FBLN7, FBXL12, FBXL7, FBXL8, FBXO17, FBXW8, FCGRT, FCHSD1, FGF10, FGF7, FHIP2B, FJX1, FKBP10, FKBP11, FKBP14, FKBP7, FLCN, FLRT1, FLT3LG, FNBP4, FNDC3A, FOXD4L4, FOXI2, FOXJ1, FOXJ2, FOXL2, FOXL2NB, FOXP4, FPGS, FRRS1, FSCN2, FTO, FTSJ3, FUCA2, FUS, FXYD5, FYB2, FZD10, GABARAP, GABPB2, GADD45G, GALK2, GALNS, GALNT6, GANAB, GASK1A, GATA2, GATA5, GATAD1, GCC2, GCFC2, GDF7, GGCX, GGT5, GHDC, GIGYF1, GINM1, GLG1, GLI1, GLI2, GLIS1, GLIS3, GLP2R, GLT8D1, GLT8D2, GMEB1, GMNC, GMPPA, GNB2, GNB5, GNPDA1, GOLGA2, GOLGA3, GOLGA6L4, GOPC, GORAB, GORASP2, GP5, GPAA1, GPHRA, GPHRB, GPNMB, GPR108, GPR137B, GPR142, GPR153, GPR20, GPR78, GPSM1, GPX7, GRAMD1A, GRAMD2B, GREB1, GRIN3B, GSE1, GSTM2, GSTM5, GTF2H2C, GTF2IRD2, GTF2IRD2B, GUCY1A2, GULP1, H2BC18, H2BC5, H3-3B, H6PD, HAND2, HAP1, HAUS4, HAUS5, HBP1, HDAC1, HDAC2, HDAC7, HDGFL2, HELQ, HEMK2, HERPUD2, HEXA, HEXB, HEXD, HGSNAT, HHAT, HIC1, HM13, HMG20B, HMGB1, HMGN2, HMGN4, HMGXB4, HNRNPA0, HNRNPA1, HNRNPA1L2, HNRNPA2B1, HNRNPA3, HNRNPC, HNRNPD, HNRNPDL, HNRNPH1, HNRNPH3, HNRNPM, HNRNPR, HNRNPU, HNRNPUL1, HOATZ, HOXA10, HOXA11, HOXA13, HOXB2, HOXB3, HOXB4, HOXB5, HOXB6, HOXB7, HOXB8, HOXD10, HOXD11, HOXD12, HOXD13, HOXD3, HOXD8, HOXD9, HP1BP3, HPS1, HPS3, HPSE2, HS3ST3A1, HS3ST3B1, HSCB, HSD17B14, HSPA12B, HSPB6, HTR1F, HTR2B, HTRA2, HUS1B, HYI, HYKK, IDUA, IER5L, IFITM1, IFITM3, IFNE, IFT38, IFT43, IFT46, IFT52, IFT56, IFT81, IGDCC4, IGF1, IGF2, IGFBP4, IGFBP5, IGFBP6, IL15RA, IL17RB, IL17RD, IL1R1, IL20RA, IL5RA, ILDR1, ILF3, ILKAP, IMPDH2, INAFM1, ING5, INO80B, INO80E, INPP4B, INPP5E, INPPL1, INSRR, INTS11, INTS15, INTS3, INTS4, INTS5, INTS8, INVS, IQCB1, IRAK1BP1, IRF2BP1, IRF3, IRS1, ISLR, ISOC1, ISY1, ITFG2, ITGA11, ITGA9, ITGB1BP1, ITM2B, IZUMO1R, JAG1, JAK1, JAZF1, KANK2, KANSL1, KANSL1L, KANSL3, KAT2A, KAT5, KAT6A, KAT6B, KAT8, KCNK6, KCNRG, KCTD15, KCTD7, KDELR1, KDELR2, KDM4B, KHDC4, KHDRBS1, KHNYN, KHSRP, KIAA1328, KIAA1755, KIAA1958, KIAA2012, KIF26A, KIF7, KIN, KLHDC2, KLHL17, KLHL20, KLHL22, KLHL8, KMT2E, KPNA5, KRIT1, KRTCAP2, KSR1, L3MBTL3, LAMC3, LAPTM4A, LAPTM4B, LATS1, LCA5, LCN10, LCN6, LDB1, LDB2, LDLRAD1, LEFTY2, LEMD2, LEPROT, LGALS3BP, LHFPL2, LIFR, LIG3, LITAF, LMAN1, LMAN2, LMAN2L, LMF1, LMF2, LNPK, LOXL4, LRATD2, LRCH3, LRFN3, LRFN5, LRIG1, LRP6, LRRC14, LRRC17, LRRC32, LRRC3C, LRRC41, LRRC43, LRRC74B, LRRN4CL, LSM14A, LSM2, LTBP3, LTBP4, LUC7L, LUC7L2, LUM, LYSMD1, LZTR1, LZTS2, MACROH2A2, MAF, MAGEF1, MAGEL2, MAGOHB, MAMDC2, MAML1, MAML3, MAN1C1, MAN2C1, MAP2K7, MAP3K12, MAP3K4, MAP4K5, MAPK15, MAPK7, MAPKAP1, MARCOL, MARVELD1, MAS1, MASP1, MAST2, MATN1, MATN2, MATN4, MBD4, MBOAT1, MBTPS1, MCC, MCM9, MCOLN3, MCUB, MDFI, MDK, MDM4, ME3, MED12L, MED16, MED17, MED22, MED28, MED30, MEIS1, MEIS2, MELTF, METTL16, METTL17, METTL25B, METTL27, METTL4, MEX3A, MEX3B, MFAP2, MGA, MIB1, MICA, MICAL1, MIER1, MINAR2, MINDY3, MIPOL1, MITD1, MITF, MKS1, MLH3, MLLT1, MLLT10, MLPH, MMP11, MMP14, MMP2, MMP23B, MMRN1, MOB3B, MORC3, MOV10, MPHOSPH8, MPZL1, MRC2, MRE11, MRGPRE, MRGPRF, MRGPRG, MRGPRX1, MRI1, MRNIP, MROH9, MRTFA, MRTFB, MS4A8, MSANTD2, MSH6, MSL1, MSL2, MSTN, MSX1, MTA1, MTFMT, MTHFSD, MTO1, MTREX, MTRFR, MUC16, MUC5B, MUS81, MUTYH, MXRA8, MYLIP, MYNN, MYO15B, MYOF, MZF1, MZT2A, MZT2B, N4BP2, N4BP2L2, NAA16, NAALAD2, NAALADL2, NAB2, NACA, NAGA, NAGLU, NAP1L1, NASP, NBPF1, NCBP3, NCKAP5L, NCOA5, NCOR2, NDN, NEIL1, NEK9, NELFA, NFAT5, NFATC4, NFIL3, NFIX, NFKB1, NFYC, NGDN, NHLRC4, NIPAL2, NISCH, NKTR, NLGN2, NME6, NME7, NOG, NOP53, NPC2, NPHP3, NPIPB4, NPM1, NPR2, NR1D1, NR2F1, NR2F2, NRBP1, NRF1, NRG1, NRIP1, NRM, NSA2, NSD3, NT5DC2, NT5E, NTAN1, NUCB2, NUDT21, NUDT9, NUMA1, NUMBL, NUP160, NUP35, NXN, NXNL2, NXT1, NYNRIN, OAF, OCEL1, ODAD1, ODF2L, OGFOD2, OGG1, OGN, OLFML1, OLFML2A, OLFML3, OR10C1, OR10G7, OR10H4, OR10J5, OR10Z1, OR13C4, OR13C9, OR13F1, OR1E2, OR1L4, OR1M1, OR1N2, OR2A14, OR2A4, OR2J3, OR2M2, OR2M3, OR2M5, OR2M7, OR2T33, OR2T4, OR4A15, OR4C15, OR4D10, OR4D2, OR4K2, OR4K5, OR4X2, OR51B6, OR51I2, OR51M1, OR51Q1, OR51S1, OR52A5, OR52E2, OR56B1, OR5AN1, OR5AP2, OR5C1, OR5D18, OR5J2, OR5K2, OR5M8, OR5T3, OR6N1, OR7G3, OR8H2, OR8J1, OR8K1, OR8K5, OR9G1, ORAI3, OSBPL10, OSBPL5, OSR2, P3H1, P3H4, PABIR1, PABPC4L, PAK4, PAMR1, PAPOLA, PAPOLG, PAPPA2, PARP11, PARP16, PATZ1, PAWR, PAX2, PAXBP1, PBX1, PBX2, PCBP2, PCED1A, PCGF6, PCID2, PCIF1, PCMTD1, PCNX4, PCOLCE, PCYOX1, PDCD7, PDE4A, PDE6C, PDGFC, PDGFRA, PDGFRB, PDPN, PDS5B, PEAR1, PEMT, PER2, PFDN5, PGBD2, PGR, PHACTR4, PHC1, PHETA2, PHF1, PHF12, PHF13, PHF19, PHF2, PHF21B, PHF3, PHIP, PHLDB1, PHYHD1, PHYKPL, PI15, PI16, PI4KB, PIAS3, PIBF1, PID1, PIGC, PIGT, PIH1D1, PINLYP, PIP5KL1, PKDCC, PKNOX1, PLA2G4A, PLAC9, PLAG1, PLEKHA5, PLEKHA8, PLEKHG7, PLEKHH2, PLEKHH3, PLEKHS1, PLK2, PLK5, PLPP2, PLPP3, PLPP5, PLSCR3, PLTP, PLXND1, PMEPA1, PMF1, PML, PMS1, PNPLA7, POC5, PODN, POFUT2, POFUT3, POGLUT1, POGLUT2, POGLUT3, POLA2, POLDIP3, POLG2, POLM, POLR1E, POLR2A, POLR2H, POLR2J2, POLR3C, POU5F1, POU5F1B, PPIB, PPIL4, PPM1D, PPM1M, PPOX, PPP1R10, PPP2R5D, PPT2, PPWD1, PRAMEF11, PRAMEF25, PRCP, PRDM1, PRDM11, PRDM5, PRICKLE1, PRICKLE2, PRIMPOL, PRKAB1, PRKCSH, PRKD3, PRLR, PRMT1, PROSER3, PROX2, PRP4K, PRPF31, PRPF38A, PRPF40B, PRR12, PRR14, PRR15, PRR29, PRR3, PRR5, PRRC1, PRRC2A, PRRX1, PRRX2, PRSS12, PRSS23, PRUNE1, PSAP, PSG11, PSMG2, PTAR1, PTBP1, PTBP2, PTCH1, PTCHD4, PTEN, PTGER2, PTGES, PTGES3, PTHLH, PTK7, PTMA, PTOV1, PTPN23, PTPN9, PTPRU, PTTG1IP, PUSL1, PWWP2A, PXK, PXN, PYCR2, PYROXD2, QPRT, QSER1, QTGAL, R3HCC1L, RAB11FIP2, RAB23, RAB31, RAB34, RAB3IL1, RAB6C, RABAC1, RABL2A, RABL2B, RACK1, RAD1, RAD52, RAD9A, RAI1, RAI14, RAMP1, RAPGEF3, RARA, RARG, RARRES1, RARS2, RASA2, RASA3, RASA4, RASSF8, RAVER1, RBBP4, RBBP5, RBBP8, RBL2, RBM12B, RBM14, RBM23, RBM27, RBM39, RBM42, RBM4B, RBM5, RBM6, RCBTB2, RCN3, RCOR3, RELA, REM1, RERE, REV3L, REXO2, RFC5, RFNG, RFX1, RFX3, RFXAP, RGL2, RGPD1, RGPD2, RGS10, RHBDF1, RHOB, RHOF, RILPL2, RIN2, RING1, RIOK1, RIPOR1, RIPOR3, RIPPLY3, RNASE4, RNASEL, RNF144A, RNF152, RNF169, RNF183, RNF19A, RNF2, RNF207, RNF215, RNF40, RNPEP, ROBO1, ROR1, ROR2, RP1, RPA1, RPL10A, RPL11, RPL12, RPL13, RPL13A, RPL14, RPL15, RPL17, RPL18, RPL18A, RPL19, RPL21, RPL22, RPL23, RPL23A, RPL24, RPL26, RPL27A, RPL29, RPL3, RPL30, RPL31, RPL32, RPL34, RPL35A, RPL36, RPL36AL, RPL37, RPL38, RPL4, RPL5, RPL6, RPL7, RPL7A, RPL8, RPN2, RPRD2, RPRM, RPS10, RPS11, RPS12, RPS13, RPS14, RPS15A, RPS16, RPS20, RPS21, RPS23, RPS24, RPS25, RPS27, RPS27A, RPS3, RPS3A, RPS5, RPS6, RPS6KB1, RPS8, RPS9, RSAD1, RSBN1, RSBN1L, RSL1D1, RSL24D1, RSPH4A, RSPO1, RSRP1, RUFY1, RUNX2, RUSF1, RXRB, RYBP, RYK, S100PBP, S1PR2, S1PR3, SAFB, SAFB2, SALL1, SAMD4B, SAMD8, SAP30L, SART1, SART3, SAV1, SAXO2, SCAF8, SCAMP4, SCARA3, SCARB2, SCARF2, SCFD1, SCGB1D2, SCGB1D4, SCGB2A1, SCGB3A1, SCUBE2, SCYL3, SDF2, SDF4, SDHAF1, SDK1, SDK2, SDR39U1, SEC11A, SEC24D, SEC31A, SEC61A1, SEC61B, SEC63, SELENOF, SELENOM, SELP, SEMA3C, SEMA5A, SENP7, SEPTIN9, SERPINB6, SERPINF1, SERPING1, SERTM1, SETBP1, SETD4, SETDB1, SF1, SF3A1, SF3A2, SF3B1, SF3B2, SF3B3, SFRP1, SFRP4, SGCE, SGF29, SH3BP5, SH3PXD2A, SH3PXD2B, SHC2, SHISA6, SHISAL1, SHPK, SHPRH, SIAH2, SIAH3, SIGMAR1, SIN3A, SIN3B, SIRT1, SIX5, SKIC2, SLC12A4, SLC15A2, SLC24A1, SLC24A3, SLC25A24, SLC25A25, SLC25A36, SLC29A3, SLC2A10, SLC2A13, SLC30A5, SLC33A1, SLC35A1, SLC35E2B, SLC35F2, SLC35H1, SLC37A3, SLC38A10, SLC47A1, SLC4A2, SLC5A8, SLC66A3, SLC6A2, SLC71A1, SLC75A1, SLC7A8, SLCO1B3, SLFN11, SLFN13, SLFN5, SLIT2, SLITRK3, SLPI, SLX1A, SMAD1, SMAD3, SMAD4, SMAD5, SMARCAL1, SMARCC2, SMARCE1, SMC5, SMG6, SMN1, SMN2, SMO, SMPD4, SMPDL3A, SMYD4, SNAPC2, SNAPC3, SNCAIP, SND1, SNED1, SNRNP48, SNRNP70, SNRPA, SNRPD2, SNTB2, SNTN, SNUPN, SNX17, SNX21, SNX33, SNX9, SOCS1, SOCS2, SOCS6, SORBS3, SORCS2, SOX12, SOX13, SOX17, SOX4, SOX5, SP1, SP3, SP5, SPAG1, SPAG17, SPART, SPATA18, SPATS2L, SPCS2, SPCS3, SPEF2, SPG21, SPICE1, SPIN1, SPON2, SPTLC1, SRBD1, SRC, SREK1, SRPRA, SRRM1, SRRM2, SRRT, SRSF1, SRSF10, SRSF4, SRSF6, SRSF7, SSBP2, SSBP3, SSBP4, SSC5D, SSH3, SSPN, SSR1, SSR2, SSR3, SSRP1, ST13, ST8SIA2, STAG1, STAM2, STARD3NL, STARD5, STAT2, STAT5B, STAT6, STIMATE, STING1, STK24, STK3, STK32B, STK36, STMND1, STOML3, STRA6, STRIP1, STT3A, STT3B, STX10, STX18, STX4, STX5, STXBP4, SUCO, SUDS3, SUFU, SULF2, SULT1C4, SUMF2, SUN1, SUPT16H, SUPT20H, SUPT3H, SYCE1L, SYDE1, SYF2, SYNGAP1, SYS1, TAB1, TACR1, TAF12, TAF1A, TAF1C, TAF6, TAF6L, TAMM41, TAS2R10, TAS2R16, TAS2R39, TAS2R5, TAX1BP3, TBC1D19, TBC1D20, TBC1D2B, TBCD, TBX3, TCF12, TCF7L1, TCIRG1, TCTN1, TCTN2, TCTN3, TDRP, TEAD2, TEKT1, TENT4B, TENT5A, TEX10, TFAP2C, TFAP4, TGFB1, TGFB2, TGFB3, TGFBR3, TGIF2, TGM2, THADA, THAP12, THAP3, THAP7, THBS3, THPO, THSD4, THSD7A, THUMPD1, TIA1, TIAL1, TICAM2, TIMP2, TIRAP, TLE1, TM9SF1, TM9SF2, TMBIM4, TMC3, TMED1, TMED10, TMED2, TMEM106A, TMEM106B, TMEM109, TMEM120B, TMEM131, TMEM132C, TMEM14C, TMEM161A, TMEM179B, TMEM18, TMEM190, TMEM200B, TMEM212, TMEM214, TMEM216, TMEM218, TMEM231, TMEM248, TMEM255B, TMEM258, TMEM26, TMEM260, TMEM263, TMEM35B, TMEM39A, TMEM39B, TMEM43, TMEM59, TMEM63A, TMEM64, TMEM67, TMEM8B, TMEM9, TMEM91, TMEM98, TMF1, TMX4, TNFRSF14, TNFRSF18, TNRC18, TNS2, TOP1MT, TOP3B, TP53BP1, TP53RK, TPCN2, TPGS1, TPRA1, TPST1, TRA2A, TRADD, TRAF3IP2, TRANK1, TRERF1, TRH, TRHDE, TRIM27, TRIM4, TRIM5, TRIM65, TRIM68, TRIM8, TRIOBP, TRIP6, TRIR, TRMT10B, TRMT112, TRMT13, TRMT44, TRPC1, TRPV1, TSC2, TSEN34, TSHZ1, TSHZ2, TSHZ3, TSKU, TSLIG2, TSNARE1, TSPAN31, TSPAN4, TTC14, TTC21B, TTC28, TTC5, TTC9C, TTLL3, TUB, TUBD1, TUBGCP4, TULP1, TULP3, TUSC1, TUT4, TVP23C, TWIST2, TXNDC15, TXNDC16, TYW1, U2AF2, U2SURP, UAP1L1, UBA52, UBE2Z, UBL3, UBQLN4, UBR1, UBTD2, UBTF, UBXN1, UBXN10, UBXN4, UFM1, UHRF2, ULK4, UNC93B1, UNK, USP21, USP31, USP43, USP8, UTP6, VANGL1, VANGL2, VAT1, VEZF1, VGLL4, VIPR2, VKORC1, VMA22, VMAC, VPS13B, VPS16, VPS28, VPS37D, VPS54, VWA3A, WASHC2C, WASHC4, WBP1, WDR19, WDR25, WDR27, WDR35, WDR38, WDR46, WDR59, WDR6, WDR70, WDR73, WDR75, WDR81, WDR82, WDR83OS, WDR86, WDR90, WFDC2, WFDC8, WFS1, WIZ, WNT2, WNT4, WRN, WSB1, WT1, XAB2, XPC, XRCC1, XRCC3, XRCC5, XYLT1, YAE1, YIPF2, YJU2B, YTHDC1, ZBED5, ZBED8, ZBTB12, ZBTB22, ZBTB26, ZBTB4, ZBTB45, ZBTB48, ZBTB49, ZBTB8A, ZC3H10, ZCCHC14, ZCCHC8, ZDHHC1, ZDHHC7, ZEB1, ZFAND1, ZFP14, ZFP36L1, ZFP37, ZFP62, ZFP90, ZFPL1, ZFTA, ZFYVE16, ZHX2, ZKSCAN1, ZKSCAN3, ZKSCAN7, ZKSCAN8, ZMIZ1, ZMYM1, ZMYM5, ZNF135, ZNF140, ZNF141, ZNF143, ZNF16, ZNF169, ZNF180, ZNF19, ZNF202, ZNF207, ZNF212, ZNF214, ZNF239, ZNF250, ZNF254, ZNF280D, ZNF282, ZNF286A, ZNF3, ZNF320, ZNF322, ZNF324B, ZNF333, ZNF33A, ZNF34, ZNF343, ZNF345, ZNF346, ZNF347, ZNF354B, ZNF362, ZNF384, ZNF391, ZNF397, ZNF398, ZNF407, ZNF414, ZNF43, ZNF44, ZNF445, ZNF446, ZNF454, ZNF469, ZNF474, ZNF483, ZNF496, ZNF497, ZNF500, ZNF503, ZNF510, ZNF512, ZNF514, ZNF516, ZNF526, ZNF527, ZNF558, ZNF559, ZNF564, ZNF571, ZNF572, ZNF581, ZNF599, ZNF609, ZNF611, ZNF616, ZNF618, ZNF627, ZNF639, ZNF660, ZNF662, ZNF665, ZNF669, ZNF691, ZNF699, ZNF70, ZNF701, ZNF703, ZNF704, ZNF709, ZNF718, ZNF726, ZNF74, ZNF747, ZNF764, ZNF766, ZNF77, ZNF774, ZNF782, ZNF783, ZNF785, ZNF792, ZNF799, ZNF816, ZNF83, ZNF837, ZNF841, ZNF852, ZNF888, ZNF891, ZNHIT6, ZSCAN12, ZSCAN2, ZSCAN21, ZSCAN22, ZSCAN23, ZSCAN25, ZSCAN4, ZXDC
Column: 41467_2020_20087_MOESM11_ESM.xlsx-Supplementary_Data_8B-FinucaneSEG_Cervix_Endocervix
Caption: S-LDSC. We determined that the non-coding annotations retained the bulk of the overall signals (**8**)  Supplementary Dataset 8

Genes (1551): A1CF, A4GNT, AADAC, AADACL3, ABCA5, ABCC3, ABCC6, ABCC8, ABCG5, ABHD11, ACADL, ACMSD, ACOD1, ACOT12, ACP3, ACSM1, ACSM2A, ACSM2B, ACSM3, ACSM6, ACTBL2, ACTR3C, ACY3, ADAM7, ADAMTS16, ADAMTS17, ADGRF3, ADH4, ADM2, ADRA2A, AFM, AFMID, AGAP5, AGRP, AGXT, AGXT2, AHCY, AHSG, AKAP7, AKR1C4, AKR1D1, AKR7A3, ALB, ALDH18A1, ALDH1A1, ALDH1L2, ALDOB, ALG2, ALG5, ALKAL1, ALKAL2, ALPI, ALPP, AMBP, AMHR2, AMIGO3, AMTN, AMY1A, AMY1B, AMY1C, AMY2A, AMY2B, ANGEL1, ANGPTL3, ANKEF1, ANKRD18A, ANKRD22, ANKRD30A, ANKRD53, ANKRD62, ANO9, ANPEP, ANXA10, ANXA4, ANXA9, AOX1, AP1M2, APCS, APOA2, APOA4, APOA5, APOBEC1, APOC3, APOC4, APOF, APOH, AQP12A, AQP12B, AQP2, AQP8, ARFGAP3, ARFGEF3, ARHGAP18, ARHGAP8, ARHGDIG, ARHGEF16, ARHGEF28, ARHGEF38, ARL14, ARL5C, ARPIN, ASB14, ASCL3, ASCL5, ATAD3C, ATF7IP2, ATP4A, ATP6V0D2, ATP6V1G3, ATP8B1, AVP, AVPR1B, AZGP1, B3GALNT2, B3GALT5, B3GNT7, BAAT, BACE1, BACE2, BAIAP2L1, BANF2, BATF2, BCAT1, BCL2L14, BCL2L15, BDKRB1, BEGAIN, BHLHA15, BHMT, BICC1, BICDL2, BMP8B, BNIP3, BNIP5, BPIFA1, BPIFB1, BPIFB2, BPIFB4, BPIFB6, BRME1, BRSK2, BSPRY, BSX, BTG2, BTN1A1, C11orf52, C19orf73, C1orf210, C22orf42, C2CD4A, C2CD4B, C3orf52, C4BPA, C4BPB, C5, C6, C6orf58, C9, C9orf152, CA12, CABP2, CABP7, CALCA, CALCB, CALHM3, CALHM4, CAMK2N2, CAMSAP3, CAPN12, CAPN13, CASR, CATSPERB, CBFA2T3, CBLC, CBS, CCDC110, CCDC141, CCDC198, CCKBR, CCL22, CCL25, CCL28, CCNO, CD44, CD5L, CDC42BPG, CDC42EP1, CDC50B, CDH1, CDH16, CDNF, CDX2, CEACAM16, CEACAM18, CEL, CELA1, CELA2A, CELA2B, CELA3A, CELA3B, CER1, CERS4, CFAP221, CFAP91, CFC1, CFC1B, CFHR2, CFHR3, CFHR4, CFHR5, CFI, CFTR, CGA, CGB1, CGB3, CGN, CHAC1, CHAD, CHDH, CHGA, CHIA, CHMP4C, CHPF, CHRM3, CHRNB3, CHST4, CHST9, CIB1, CIROZ, CITED4, CLCNKA, CLDN10, CLDN14, CLDN3, CLDN4, CLDN6, CLDN7, CLDN9, CLMN, CLPS, CLPSL1, CLPSL2, CMTM8, CNIH3, CNKSR1, CNPY3, COCH, COMTD1, CPA1, CPA2, CPA4, CPB1, CPN1, CPSF4L, CRACR2B, CRAT, CRB3, CREB3L1, CRELD2, CRH, CRHR2, CRISP3, CRP, CRYAA, CRYBA2, CRYZ, CSH1, CSH2, CSHL1, CSN1S1, CSN2, CSN3, CST1, CST4, CST5, CST9, CTH, CTNS, CTRB1, CTRB2, CTRC, CTRL, CUZD1, CXCL11, CXCL17, CXCL2, CXCL6, CXCL8, CXXC4, CYB561, CYB5A, CYP11B2, CYP1A2, CYP27B1, CYP2A6, CYP2A7, CYP2B6, CYP2C8, CYP2E1, CYP3A4, CYP3A43, CYP3A5, CYP3A7, CYP4A11, CYP4A22, CYP7A1, CYS1, DALRD3, DAP, DAPK1, DBH, DCDC2, DDC, DDIT4, DDOST, DDT, DDTL, DEFA1B, DEFA5, DEFA6, DEFB1, DEFB104B, DEFB126, DEFB129, DEFB134, DEFB135, DEFB4A, DEFB4B, DERL3, DHRS12, DHRS2, DIRAS3, DMRTA1, DNAH14, DNAH5, DNAJB9, DNAJC1, DNAJC12, DNAJC22, DNAJC3, DNMT3B, DNMT3L, DPEP1, DPP10, DPPA3, DSG2, DSG4, DUSP4, ECE2, EDARADD, EDDM3B, EDN3, EEF1AKMT3, EEF1B2, EEF2, EGF, EIF2AK3, EIF4EBP1, ELAPOR1, ELF3, ELMO3, ENAM, ENKD1, ENPP1, ENTPD3, ENTPD7, ENTPD8, ENTREP2, EPB41L4B, EPCAM, EPCIP, EPHA8, EPHX2, EPN3, EPO, EPYC, ERBB3, ERICH5, ERLN, ERN1, ERO1B, ERP27, ERRFI1, ERVV-2, ESR2, ESRP1, ESRP2, ETV2, ETV4, EVA1A, F11, F13B, F2RL1, F3, FABP6, FABP9, FAIM, FAM110C, FAM151A, FAM174B, FAM217A, FAM221A, FAM24B, FAM3B, FAM47E, FANCF, FBP1, FBXL8, FBXO2, FBXW12, FCAMR, FDCSP, FEV, FFAR1, FGA, FGB, FGF19, FGF21, FGF23, FGFR3, FGFR4, FGFRL1, FGG, FGL1, FHIP1A, FICD, FIGLA, FKBP11, FLRT2, FLT3, FMO5, FOXA2, FOXA3, FOXB2, FRAS1, FREM1, FREM2, FSCN2, FSHB, FURIN, FUT1, FUT4, FXYD2, FXYD4, FZD5, G6PC1, G6PC2, GAL, GALNT3, GALNT6, GALR3, GAMT, GAREM1, GAS2, GAST, GATA4, GATM, GBP7, GC, GCAT, GCG, GCGR, GCKR, GCM2, GDF15, GDPD5, GFI1, GGA2, GGACT, GGT1, GGT6, GGTLC2, GH1, GH2, GHRH, GHRHR, GHRL, GHSR, GIMD1, GIP, GIPC2, GIPR, GJC3, GJD2, GKN1, GKN2, GLIS3, GLP1R, GLRA1, GLS2, GMNC, GMNN, GMPPB, GNMT, GNPNAT1, GOLGA8B, GOLT1A, GP2, GPHA2, GPR142, GPR148, GPR150, GPR160, GPR39, GPRC5D, GPRC6A, GPT2, GRAMD1A, GRAMD1C, GRB10, GRB14, GRB7, GRHL2, GRID2IP, GRXCR1, GSTA1, GSTA2, GSTA5, GSTO2, GSX1, GUCA1C, GVQW3, H2AC1, H2BC15, HAAO, HABP2, HAMP, HAO1, HCRT, HDDC3, HDLBP, HEPACAM2, HERPUD1, HEYL, HGD, HHEX, HID1, HKDC1, HM13, HMX2, HNF1A, HNF4A, HNF4G, HNRNPCL1, HOGA1, HOMER2, HOOK1, HOOK2, HPN, HPX, HRG, HSD17B2, HSD17B8, HSD3B2, HSPA8, HTN1, HTN3, HTR3A, HTR3C, HUNK, HYI, HYOU1, IAPP, IBSP, ICA1, IFITM5, IFNA10, IFNA14, IFNA17, IFNA4, IFNL1, IFNL2, IFNL3, IFNLR1, IFRD1, IFT20, IGFALS, IGFBP1, IGFN1, IGSF23, IGSF5, IL12B, IL12RB2, IL19, IL20, IL22RA1, IL32, ILDR1, IMPA2, IMPDH2, INHBE, INS, INSL3, INSM1, INSR, IPO4, IQGAP2, IRAG2, ITIH4, ITPRID2, IZUMO1, JADE1, KANK4, KASH5, KCNE3, KCNH6, KCNJ1, KCNJ15, KCNJ16, KCNJ5, KCNJ8, KCNK16, KCNK17, KCNK3, KCNK5, KCNQ1, KCTD14, KCTD16, KDF1, KIAA1549, KIF12, KIF26A, KIRREL2, KISS1, KISS1R, KLB, KLHDC7A, KLK1, KLK2, KLK3, KLK4, KLKB1, KPNA7, KRT18, KRT24, KRT25, KRT26, KRT27, KRT28, KRT3, KRT31, KRT32, KRT33A, KRT33B, KRT34, KRT35, KRT37, KRT38, KRT39, KRT40, KRT71, KRT74, KRT76, KRT8, KRT81, KRT82, KRT83, KRT84, KRT85, KRT86, KRTAP1-1, KRTAP1-3, KRTAP1-4, KRTAP1-5, KRTAP10-1, KRTAP10-10, KRTAP10-11, KRTAP10-12, KRTAP10-2, KRTAP10-3, KRTAP10-4, KRTAP10-5, KRTAP10-6, KRTAP10-8, KRTAP10-9, KRTAP11-1, KRTAP12-1, KRTAP12-2, KRTAP12-3, KRTAP12-4, KRTAP13-1, KRTAP13-2, KRTAP16-1, KRTAP17-1, KRTAP19-1, KRTAP19-3, KRTAP19-4, KRTAP19-5, KRTAP19-6, KRTAP19-7, KRTAP2-1, KRTAP2-2, KRTAP2-3, KRTAP2-4, KRTAP20-1, KRTAP20-2, KRTAP21-1, KRTAP21-2, KRTAP23-1, KRTAP24-1, KRTAP26-1, KRTAP29-1, KRTAP3-1, KRTAP3-2, KRTAP3-3, KRTAP4-1, KRTAP4-11, KRTAP4-12, KRTAP4-2, KRTAP4-3, KRTAP4-4, KRTAP4-5, KRTAP4-6, KRTAP4-7, KRTAP4-8, KRTAP4-9, KRTAP5-10, KRTAP5-11, KRTAP5-3, KRTAP5-4, KRTAP5-5, KRTAP5-6, KRTAP5-7, KRTAP5-8, KRTAP6-1, KRTAP8-1, KRTAP9-1, KRTAP9-2, KRTAP9-3, KRTAP9-4, KRTAP9-6, KRTAP9-7, KRTAP9-8, KRTAP9-9, KRTCAP3, KSR1, LACRT, LAD1, LALBA, LARGE2, LARP1B, LCE3A, LCE3C, LCN1, LCN2, LCT, LDLRAD1, LECT2, LEFTY1, LEUTX, LFNG, LGALS14, LGALS2, LGR4, LGSN, LHB, LHFPL5, LHX3, LLGL2, LMF2, LMNTD2, LNX2, LOC124900286, LPA, LPAR3, LPO, LRG1, LRGUK, LRIG1, LRRC36, LRRC59, LRRC74A, LRRC8E, LRRN4, LSR, LTF, LY6G6D, LYZ, MACC1, MAFA, MAP3K21, MAPK13, MARCOL, MARVELD2, MARVELD3, MAT1A, MAT2A, MATN4, MBD3L1, MBL2, MBOAT4, MC2R, MC3R, MCCD1, MCFD2, MCIDAS, MCOLN3, MECOM, MEI4, MEIS1, MEP1A, MEP1B, MEPE, METTL1, METTL27, MFRP, MFSD6L, MGAM2, MGAT2, MGAT4A, MIA2, MINAR1, MIOX, MKNK1, MKRN2OS, MLN, MMP1, MMP10, MMP13, MMP26, MMP7, MNX1, MOB3C, MPV17L, MRGPRX1, MS4A10, MS4A12, MS4A8, MSRB1, MT1B, MT1F, MT1G, MT1H, MT1X, MTNR1A, MTUS1, MUC1, MUC17, MUC19, MUC22, MUC5AC, MUC5B, MUC6, MUC7, MUCL3, MYBL2, MYBPH, MYCL, MYDGF, MYH4, MYH8, MYL10, MYMX, MYO3A, MYO3B, MYO5C, MYRF, N4BP2, NAA16, NAT16, NAT8, NCMAP, NCR2, NEUROD4, NHSL3, NKX2-2, NKX6-3, NLE1, NLRP11, NLRP13, NLRP5, NMS, NMUR1, NOA1, NOB1, NOMO1, NOMO3, NOP53, NOPCHAP1, NPAP1, NPAS4, NPHS1, NPHS2, NPVF, NR0B2, NR1H4, NR5A2, NRG4, NRTN, NSUN7, NUCB2, NUPR1, NUTM2F, OCLN, ODAM, OLFM4, OLIG3, ONECUT1, ONECUT2, ONECUT3, OOEP, OPRPN, OR10A2, OR10A4, OR10A5, OR10A7, OR10C1, OR10G3, OR10G4, OR10G6, OR10G7, OR10G8, OR10H3, OR10H4, OR10Q1, OR10S1, OR10W1, OR10Z1, OR11G2, OR12D3, OR13F1, OR1A2, OR1D5, OR1L4, OR1M1, OR1N2, OR2A12, OR2A14, OR2A2, OR2A25, OR2A7, OR2D3, OR2G3, OR2J1, OR2M2, OR2M5, OR2M7, OR2T10, OR2T2, OR2T27, OR2T29, OR2T3, OR2T34, OR2T35, OR2T5, OR2T7, OR2V1, OR2V2, OR4A15, OR4A16, OR4C15, OR4C3, OR4C6, OR4D10, OR4D2, OR4D5, OR4E2, OR4F21, OR4K15, OR4K2, OR4K5, OR4L1, OR4N5, OR4Q3, OR4X2, OR51A4, OR51B6, OR51D1, OR51F2, OR51M1, OR51S1, OR51T1, OR52A1, OR52E8, OR56A3, OR5A1, OR5AC2, OR5AN1, OR5AP2, OR5D18, OR5H1, OR5J2, OR5K4, OR5M3, OR5T1, OR5T2, OR5T3, OR6C4, OR6C74, OR6K6, OR6M1, OR6N2, OR6T1, OR7A10, OR7D4, OR7G3, OR8B8, OR8D4, OR8H2, OR8H3, OR8J1, OR8K1, OR8U1, OR9A4, OR9G1, OR9G4, OR9I1, OR9Q2, ORM1, OTP, OTULINL, OVOL2, OXER1, OXT, P2RX1, P2RX4, P4HA2, P4HB, PABPC1L, PABPC4, PACSIN2, PAEP, PAFAH2, PAH, PAIP2B, PALM3, PAQR5, PARD6A, PATE1, PATE3, PATE4, PAX2, PBLD, PBOV1, PCSK1, PCSK9, PDCD4, PDE11A, PDGFA, PDIA2, PDIA4, PDIA6, PDX1, PDZK1, PDZK1IP1, PELI2, PEX6, PGA3, PGA4, PGA5, PGAP6, PGBD5, PGCKA1, PGGHG, PGM3, PHETA1, PHYHD1, PIERCE2, PIGM, PIK3AP1, PIP, PIWIL2, PIWIL4, PKHD1, PLA2G10, PLA2G1B, PLA2G2E, PLEKHG7, PLEKHH3, PLEKHS1, PLG, PLIN5, PLPP2, PLPP5, PLPP6, PLS1, PLSCR2, PLXNA2, PM20D1, PMCH, PMFBP1, PMM2, PNLIP, PNLIPRP1, PODXL, POLR1D, POMC, PON3, POTEG, POU1F1, POU5F1, POU5F1B, POU6F2, PPP1R14B, PPP1R36, PPP2R2D, PPY, PRAMEF10, PRAMEF11, PRAMEF25, PRAMEF4, PRAMEF6, PRAMEF7, PRB3, PRB4, PRDM13, PRELID1, PRELID2, PRG3, PRH2, PRL, PRLH, PRLHR, PRLR, PRODH2, PROM1, PROP1, PROX1, PROZ, PRR15L, PRR27, PRR4, PRR9, PRRG2, PRSS1, PRSS12, PRSS16, PRSS22, PRSS3, PRSS8, PSAT1, PSD4, PSEN2, PSG11, PSG2, PSG3, PSG4, PSG6, PSG8, PSG9, PSMD6, PTCHD3, PTF1A, PTGER4, PTH, PTPRH, PTPRN2, PUS3, PVRIG, PWWP2B, PYCR1, QPRT, QTRT1, RAB11FIP1, RAB17, RAB19, RAB26, RAB3D, RAD51AP2, RAP1GAP, RAP1GAP2, RARRES2, RASEF, RASSF6, RASSF7, RAX, RBM20, RBM47, RBP1, RBP2, RBPJL, RCL1, REG1A, REG1B, REG3A, REG3G, REG4, REN, RFPL4A, RFPL4AL1, RFX6, RGL3, RGS2, RGS21, RHOBTB3, RINL, RIPK4, RLN1, RLN2, RNASE1, RNASE13, RNASE2, RNASE3, RNASE8, RNF144A, RNF186, RNF212, RNF43, RORC, RPH3AL, RPL17, RPLP0, RPS17, RPS2, RPS5, RPS9, RPSA, RRBP1, RRS1, RTL1, RWDD2A, RXFP3, S100A7A, SAA2, SACK1F, SALL4, SARDH, SCG5, SCGB1A1, SCGB1C1, SCGB1D1, SCGB1D4, SCGB2A1, SCGB3A1, SCGN, SCLY, SCTR, SCUBE2, SDF2L1, SDK1, SDR42E1, SEC11C, SEC14L6, SEC16B, SEC23B, SEC61A1, SEC61B, SEC63, SEL1L, SEL1L3, SEMA4G, SEMG1, SEMG2, SERP1, SERPINA1, SERPINA10, SERPINA11, SERPINA3, SERPINA4, SERPINA5, SERPINA6, SERPINB1, SERPINC1, SERPINI2, SFRP5, SFXN2, SGK2, SGSM3, SH2D3A, SH2D4A, SH2D6, SH3BP4, SH3YL1, SHC2, SHC3, SHISAL2B, SI, SIDT2, SIGLEC11, SIL1, SIM1, SIX2, SIX5, SIX6, SLC10A1, SLC10A2, SLC12A1, SLC12A3, SLC12A8, SLC13A1, SLC13A2, SLC13A3, SLC15A1, SLC16A10, SLC16A12, SLC17A1, SLC17A2, SLC17A3, SLC17A4, SLC18A1, SLC1A4, SLC22A1, SLC22A10, SLC22A11, SLC22A12, SLC22A2, SLC22A25, SLC22A31, SLC22A6, SLC22A7, SLC22A8, SLC25A10, SLC25A15, SLC25A22, SLC25A25, SLC25A45, SLC25A47, SLC27A2, SLC28A3, SLC29A4, SLC2A10, SLC2A14, SLC2A2, SLC30A2, SLC30A8, SLC33A1, SLC34A1, SLC35D3, SLC35F3, SLC35G1, SLC37A4, SLC38A10, SLC38A4, SLC39A14, SLC39A5, SLC39A8, SLC3A1, SLC41A1, SLC41A2, SLC43A1, SLC44A3, SLC4A4, SLC4A9, SLC50A1, SLC5A2, SLC5A9, SLC67A2, SLC6A18, SLC6A19, SLC6A20, SLC6A3, SLC7A2, SLC7A9, SLC9C1, SLCO1B1, SLCO1B3, SMIM22, SMIM31, SMLR1, SMPDL3B, SMR3A, SMR3B, SND1, SNTG2, SNTN, SOWAHB, SOX14, SOX9, SPACA3, SPAG4, SPATA13, SPATA6L, SPCS3, SPINK1, SPINK4, SPINK9, SPINT1, SPP1, SPP2, SPR, SPRR2F, SPSB4, SPX, SRM, SRPRA, SRPRB, SSC4D, SSR2, SSR3, SST, ST14, ST6GALNAC4, STARD10, STATH, STC2, STEAP3, STMND1, STX19, STXBP2, STXBP6, SUCO, SULT1C2, SULT1C3, SWT1, SYBU, SYCN, SYCP2L, SYT16, SYT6, SYT8, SYTL1, SYVN1, TAAR1, TAAR8, TAF1D, TAS2R16, TAT, TBC1D30, TBX10, TBXT, TC2N, TCEA3, TCF7, TCHH, TCHHL1, TCIRG1, TCN1, TDRD1, TEAD4, TECPR1, TENT5C, TESC, TFAP2D, TFF1, TFF2, TFPI2, TGFBR3L, TGM4, TGM6, TH, TIFA, TIMCC, TM4SF20, TM4SF4, TM7SF2, TM7SF3, TMC4, TMED2, TMED3, TMED6, TMED9, TMEM125, TMEM131L, TMEM139, TMEM150A, TMEM163, TMEM174, TMEM184A, TMEM198, TMEM207, TMEM238, TMEM266, TMEM39A, TMEM51, TMEM52, TMEM52B, TMEM63A, TMEM72, TMEM97, TMPRSS15, TMPRSS2, TMPRSS3, TNFRSF12A, TOM1L1, TOX3, TP53INP1, TPRN, TPST2, TRABD, TRAF5, TRAM1, TREH, TRH, TRHDE, TRIB3, TRIM48, TRIM49, TRIM49B, TRIM50, TRPM5, TRPM8, TRPV4, TRPV6, TSHB, TSPAN13, TSPAN33, TTR, TUBG2, UBA5, UBD, UBE2U, UCN3, UCP1, UGT2A3, UGT2B10, UGT2B11, UGT2B15, UGT2B28, UGT2B7, UMOD, UNC5CL, UPK1B, UPK2, UROC1, USP17L22, USP43, USP44, UTS2, VAMP8, VAV2, VEPH1, VGF, VHLL, VIL1, VIPR2, VTCN1, VWA2, WDFY2, WDR72, WDR91, WNK2, WNT8B, WWC1, XBP1, XKR6, XKR8, XPNPEP1, ZBTB42, ZDHHC12, ZFPM1, ZG16B, ZNF165, ZNF189, ZNF215, ZNF33B, ZNF432, ZNF485, ZNF524, ZNF622, ZNF648, ZNF69, ZNF706, ZNF710, ZNF782, ZNF804B, ZNF843, ZNF85, ZNF888, ZNF98, ZP4, ZSCAN2
Column: 41467_2020_20087_MOESM11_ESM.xlsx-Supplementary_Data_8B-FinucaneSEG_Pancreas
Caption: S-LDSC. We determined that the non-coding annotations retained the bulk of the overall signals (**8**)  Supplementary Dataset 8

Paper: PMC7721881 (part 28 of 81)
